Source: Rummagene, which extracts columns of genes from supplementary tables. Genes are given as human symbols even where the study used another organism, and not in the table's order.

Genes (7): LIPE, DGAT1, GAPDH, PLIN5, FAS, DGAT2, LCN2
Column: fphys-08-00964.nxml--Gene
Caption: Purelink RNA Mini kit system (Invitrogen, ThermoFisher, Darmstadt, Germany). Single-stranded cDNA was synthesized from **1**  Primers used for qRT-PCRAccαAccβCPT1DGAT1DGAT2FASGAPDHHSLLCN2LXRαPLIN5Scd1SREBP1c

Paper: PMC5712346
